Paper: PMC6340187
Gene lists read by software from the paper's tables and supplementary files (Rummagene). Names were converted to human gene symbols, whatever the organism studied; row order is not kept.

Column: 13068_2019_Article_1358.nxml--Family
Caption: A total of **2**  The 20 most abundant differentially expressed transcription factors co-expressed with the major lipid genesS2bZIPERFC3HB3TCPC2H2MYBbHLHAP2ARFGRFNF-YANF-YBSBP
Genes (8): CDKN2A GTF3A GHRH NFYA SPINK1 NFYB ERF MYB
